Paper: PMC6773736
Gene lists read by software from the paper's tables and supplementary files (Rummagene). Names were converted to human gene symbols, whatever the organism studied; row order is not kept.

Column: 41598_2019_50489_MOESM2_ESM.xlsx-Gene_Signature-Unnamed_2
Caption: Dataset1
Genes (128): ACSS3, ARHGAP28, ASL, BDKRB2, BGN, C1R, C1S, CADPS, CADPS2, CASP1, CCDC69, CDH11, CEMIP, CFH, CH25H, CHI3L1, CHST15, COL4A6, COL6A1, COL6A2, CPE, CSF2, CYP2E1, CYP2J2, DCLK1, DCN, DDX60, DIO2, DIRAS3, DKK1, DLX2, EDIL3, ERAP2, FIBIN, FILIP1L, FN1, FRMD3, FST, GBP2, GDF15, GHR, GPC6, HDAC8, HLA-B, HLA-C, HLA-E, HLA-F, HLA-G, HPS3, ID2, ID3, IFIH1, IFITM1, IFITM2, IFITM3, IGDCC4, INHBA, INPP5F, ITGA1, JUNB, KLHL7, LAMA1, LPAR1, LRATD1, LUM, LY6E, MAMDC2, MAPKAP1, MGP, MTUS1, MX2, MYH10, MYO10, N4BP2L1, NANOS1, NCOA7, NMNAT2, NRG1, OAS1, OLFML2B, PARM1, PCDH18, PCDH7, PDE4D, PDE7B, PDK1, PLA2G4C, PLAAT4, PLAU, PML, PPM1L, RAB30, RASSF6, RDH10, RERG, RFTN1, RGS20, RHOQ, RNF43, RORB, RSL1D1, RSPO3, SAA1, SEC14L2, SELENOP, SERPINA1, SERPINB3, SERPINB4, SERPINI1, SGO2, SHROOM3, SLC14A1, SLC1A3, SLC1A4, SLC43A2, SLPI, SMOC1, ST6GALNAC5, TAF4B, TCIM, TFF2, THSD4, TIMP3, TLR3, TNFAIP6, TNFSF15, XAF1, ZNF423

Column: 41598_2019_50489_MOESM2_ESM.xlsx-Genomic_Alternations-Unnamed_1
Caption: Dataset1
Genes (58): ARHGAP28, ASL, C1R, C1S, CADPS, CADPS2, CASP1, CCDC69, CDH11, CFH, CH25H, CHI3L1, COL4A6, COL6A2, CYP2J2, DCN, DDX60, EDIL3, ERAP2, FILIP1L, FN1, FRMD3, GDF15, HLA-C, ID2, IFIH1, IFITM1, IFITM2, IFITM3, INPP5F, JUNB, LAMA1, LRATD1, MAMDC2, MAPKAP1, MTUS1, MYH10, MYO10, NRG1, OAS1, PARM1, PCDH18, PDE4D, PLAU, PML, RERG, RFTN1, RGS20, RNF43, SERPINB3, SHROOM3, SMOC1, ST6GALNAC5, TAF4B, TFF2, THSD4, TIMP3, ZNF423
